Paper: PMC8201874
Source: Rummagene, which extracts columns of genes from supplementary tables. Genes are given as human symbols even where the study used another organism, and not in the table's order.

Column: mmc2.xlsx-Table_S3-Measurement
Caption: assessment” (SOFA) score, blood gas analyses, blood cell counts, enzyme activities, and inflammation biomarkers (**Table S3**)  Table S3. Measurements and statistical tests summary
Genes (158): FGG, CD14, F13A1, APOC2, SERPINA4, A1BG, CNDP1, AMBP, HABP2, F11, FN1, CFI, CP, FETUB, CPN2, IGFALS, LBP, CRP, VWF, APOB, GC, MST1, LRG1, C3, GSN, ATRN, SERPIND1, SERPING1, SERPINF2, C8B, F13B, APOC3, ITIH3, JCHAIN, APCS, RBP4, AGT, APOD, FGB, SELL, C8A, PGLYRP2, MASP2, CD44, APOL1, MBL2, RNASE1, FCGBP, C1RL, BTD, GPLD1, CFHR5, SERPINA1, CA1, C4BPA, SERPINF1, SERPINA5, CA2, KNG1, PON1, CFP, F5, F12, S100A9, C1R, F9, HP, B2M, PPBP, FGA, C7, C4A, LCAT, APOE, PLG, PRG4, CFH, FBLN1, ITIH4, APOC1, ECM1, C9, HPR, APOC4, C2, TGFBI, SERPINA10, ITIH2, CD5L, A2M, APOA1, TTR, APOM, C5, HBD, KLKB1, PIGR, HBB, HGFAC, APOA4, ALB, PRDX2, AZGP1, C1QA, C1QC, S100A8, PROS1, TFRC, ACTBL2, THBS1, C4BPB, C6, CLEC3B, FCGR3A, CLU, HPX, LPA, C4B, CPB2, SERPINA3, LYZ, SERPINC1, ORM2, ITIH1, CFHR2, FCN3, HRG, ORM1, GPX3, C1QB, SHBG, SERPINA7, MASP1, APOA2, PZP, PF4, AFM, CST3, SERPINA6, AHSG, SAA4, CPN1, LGALS3BP, HBA1, C1S, TF, SAA2, APOH, VTN, F10, CFD, F2, C8G, CFB, CFHR1, CFHR4, SAA1, LUM

Column: mmc6.xlsx-Table_S7-X1; mmc6.xlsx-Table_S7-X2
Caption: protein levels and accredited diagnostic parameters along the patient trajectory over time (Figure S12; **Table S7**)  Table S7. Correlations between dynamic changes in omics measurements during the peak period of the disease, related to Figure S12
Genes (156): PF4, C1QA, HABP2, HPX, ITIH4, S100A8, HBA1, FGB, SERPINA6, FGG, CA1, LBP, TTR, F10, PRDX2, ITIH2, C8G, KLKB1, ITIH1, C1QB, APOH, SERPINA10, FBLN1, S100A9, F13B, C7, C5, LUM, LPA, APOE, SELL, PPBP, ITIH3, APOL1, APOA1, CFB, JCHAIN, VWF, APOB, ECM1, A2M, TFRC, F12, CD5L, CFHR4, C1R, PIGR, APOA4, FN1, SERPINC1, C1S, GPX3, FGA, ORM2, MBL2, SERPINA3, C4B, KNG1, VTN, C9, APOC2, PLG, HP, SERPING1, C6, LCAT, APOC1, FCGR3A, CLU, CPN2, CPB2, CFHR5, F2, CD14, HBD, PON1, APOC3, ALB, C4A, A1BG, CFHR1, F11, FCN3, C4BPA, FETUB, C3, APOM, C4BPB, BTD, CST3, CFHR2, APCS, HRG, MST1, RNASE1, CNDP1, CLEC3B, SAA1, C1RL, CD44, CP, F9, APOA2, GC, SHBG, HPR, PRG4, CFH, MASP2, C2, B2M, HBB, SERPINA1, GSN, RBP4, THBS1, AZGP1, APOC4, AHSG, PZP, TF, CRP, AGT, PROS1, SERPINF1, SERPIND1, F5, CFP, IGFALS, LRG1, AMBP, LYZ, SAA4, ATRN, F13A1, ACTBL2, LGALS3BP, CFD, TGFBI, C8B, ORM1, CPN1, C8A, SERPINA7, AFM, FCGBP, C1QC, SERPINA4, SERPINF2, APOD, SAA2, GPLD1, PGLYRP2, HGFAC, MASP1, CFI

Column: mmc4.xlsx-Table_S5-X1; mmc4.xlsx-Table_S5-X2
Caption: their covariation and present a direct correlation map (Figures 1B and S3–S4; Tables S4, **S5**)  Table S5. All correlations between the omics measurements used in this study, related to Figure S3
Genes (155): GC, APOH, FGA, CRP, C4BPB, CA1, IGFALS, APOE, MASP2, HABP2, THBS1, CP, HPX, S100A9, CFHR2, SHBG, KLKB1, CLU, ITIH4, F10, C3, SAA4, PGLYRP2, LGALS3BP, CPB2, APOL1, C4A, TF, JCHAIN, FETUB, CPN1, C9, F11, FN1, CST3, CNDP1, FCGR3A, VTN, ITIH2, C1QC, C8G, APOC3, TGFBI, LCAT, PRDX2, APCS, LUM, LBP, CFI, SAA1, APOC1, GPX3, A2M, PROS1, AMBP, ITIH3, HBD, SELL, APOC2, CPN2, F9, APOB, C2, CFHR4, MBL2, F13A1, SERPINA10, C4BPA, PON1, C8B, C1S, PZP, F12, APOA2, PRG4, C4B, ECM1, MST1, C6, HBB, VWF, PF4, BTD, C1RL, RBP4, FCGBP, GSN, SERPINA1, CFHR5, CFP, MASP1, PLG, C7, HRG, F13B, HGFAC, C1QB, FBLN1, ACTBL2, F5, ORM1, C5, HPR, SERPINF1, CFB, AFM, ORM2, LPA, CLEC3B, FCN3, CD14, CFHR1, ITIH1, C1R, SAA2, B2M, CFD, SERPINA6, SERPINA7, SERPINA4, CD5L, SERPINC1, LRG1, TFRC, GPLD1, FGB, S100A8, APOA1, LYZ, PPBP, APOA4, CFH, C8A, SERPINA3, APOC4, HBA1, HP, AGT, C1QA, ATRN, SERPING1, TTR, AHSG, SERPIND1, APOD, FGG, APOM, KNG1, CD44, ALB, AZGP1, SERPINF2, PIGR, A1BG, F2

Column: mmc5.xlsx-Table_S6-X1; mmc5.xlsx-Table_S6-X2
Caption: and present a direct correlation map (Figures 1B and S3–S4; Tables S4, S5, and **S6**)  Table S6. COVID-19-specific protein-protein correlations, related to Figure S4
Genes (142): PRG4, C4BPB, CD44, APOC1, FGG, C7, C2, SERPINF1, PON1, APOE, APOA2, PIGR, CFHR1, FGB, APOC3, ALB, FCN3, PF4, PLG, CST3, F2, C8G, SERPING1, CFP, CFHR2, CFD, LRG1, MST1, SERPINA7, CRP, C1RL, LUM, HBA1, HPR, SERPINA10, B2M, ITIH1, RBP4, APOM, SAA4, F13A1, F11, FETUB, HRG, FGA, AMBP, F13B, CPN2, JCHAIN, GPX3, SAA1, CPN1, ATRN, AHSG, SERPINA4, A1BG, CFHR5, CNDP1, LGALS3BP, SERPINF2, C5, APCS, SERPINA1, HBB, APOD, CPB2, HBD, F9, CLU, A2M, C6, C1S, CD5L, SERPINC1, APOA1, ORM2, ITIH2, APOL1, GC, C1QB, FN1, KNG1, GSN, LPA, C1QA, APOH, SELL, C4B, ITIH4, APOA4, GPLD1, C4A, ECM1, LYZ, KLKB1, APOC2, CFI, THBS1, APOB, CFB, C1R, C1QC, C8A, HP, AZGP1, LCAT, F10, VTN, IGFALS, SAA2, PPBP, SERPINA3, FCGBP, LBP, TGFBI, PZP, SERPIND1, MASP1, APOC4, CFH, C9, ITIH3, C3, AGT, PGLYRP2, FBLN1, SERPINA6, VWF, CD14, SHBG, TTR, HGFAC, AFM, C8B, F12, CLEC3B, BTD, C4BPA, CP, TF, ORM1, HPX

Column: mmc9.xlsx-Table_S10-Genes
Caption: Table S10. Peptide numbers for the proteins considered
Genes (197): FCGR3A, CPN2, SCP2, PF4, C1QB, APOC3, MASP1, PLTP, C1QC, THBS1, MST1, FN1, APOB, APOA1, SERPINA10, AGT, ITIH3, C8G, C3, CD14, SERPINC1, SELENOP, TF, SERPIND1, EFEMP1, CLU, IGFALS, CLEC3B, SERPINF2, CFI, LCAT, FCN3, F12, F13A1, APOC1, IGLL1, APOM, C4A, RARRES2, SAA4, HBB, CFB, C5, C4B, GP1BA, SELL, CFHR5, CA2, ACTBL2, APOA4, TMSB4X, SERPINA7, SERPINF1, CA1, PRDX2, PROC, HBA1, SAA1, PON3, CAT, FETUB, F10, PIGR, GC, IGFBP6, LGALS3BP, ATRN, C9, KNG1, CRP, C1S, F9, SERPINA5, PGLYRP2, ALDOA, ORM1, TFRC, RBP4, AMBP, APCS, TGFBI, FGG, APOH, MASP2, APOC4, F11, TTN, C4BPA, FGB, CARD9, FGL1, CFH, HRG, LBP, LYZ, HGFAC, C8A, CETP, C6, VCAM1, CNDP1, CFHR2, FGA, BCHE, SERPINA4, QSOX1, APOC2, LPA, CST3, VWF, CD44, C8B, PI16, APOE, SERPINA6, CELSR2, BTD, GSN, PROS1, S100A9, HPX, HPR, ITIH1, PROZ, FBLN1, FCGBP, C7, SERPINA3, ITIH2, LRG1, MAN1A1, PCYOX1, ECM1, C4BPB, CFHR1, LUM, JCHAIN, PZP, A2M, B2M, SERPINA1, APOL1, HP, SHBG, TTR, HBD, ITIH4, SERPING1, SAA2, CPN1, ADIPOQ, POLQ, PRG2, C1RL, APOD, IGFBP2, F13B, ANXA1, PRAP1, C2, AZGP1, AHSG, F2, MBL2, PON1, APOF, ORM2, CFD, HABP2, IGLL5, CFHR4, VTN, CP, CD5L, CD163, CPB2, APOA2, C1R, S100A8, PPBP, KLKB1, PLG, ITPR1, GPX3, C1QA, RNASE1, F5, A1BG, LDHB, ALB, CFP, FCN2, LOC102724971, GPLD1, PRG4, IGF2, AFM

Column: mmc3.xlsx-Table_S4-X1
Caption: we characterized their covariation and present a direct correlation map (Figures 1B and S3–S4; **Tables S4**)  Table S4. Correlations of protein and clinical lab measurements, related to Figure 1B
Genes (154): PZP, FGB, F12, A1BG, PRG4, APOH, CD14, HRG, C9, LCAT, APOA2, CFHR2, HPX, PLG, C8A, APOA1, C6, MASP2, SERPINF2, C8B, CFH, C1QB, IGFALS, APOD, PROS1, PON1, HPR, LUM, SERPING1, LGALS3BP, APCS, F13B, APOE, SAA1, HGFAC, TGFBI, MASP1, LYZ, FGA, F10, CFD, FN1, ITIH1, PPBP, APOC1, CPN1, F5, APOC3, C4BPB, MBL2, APOA4, CLU, ORM1, SERPINA7, CFHR5, GPLD1, CPN2, F2, HBA1, SELL, C1RL, C1R, GSN, FCGR3A, KLKB1, C8G, SERPINA6, AGT, S100A9, CFHR4, VWF, B2M, SERPINA3, GPX3, SERPIND1, HABP2, CD5L, F9, KNG1, ITIH3, ITIH2, AFM, FETUB, C1QA, APOC4, FGG, ORM2, ECM1, APOL1, CNDP1, TTR, TF, PIGR, SERPINF1, CP, FBLN1, AZGP1, C4A, C7, CFP, ITIH4, CA1, HP, SERPINA10, SAA4, AMBP, S100A8, FCGBP, CFHR1, CST3, CRP, A2M, C1S, F13A1, THBS1, PGLYRP2, TFRC, CFB, CLEC3B, APOC2, C4BPA, GC, AHSG, HBB, LPA, ALB, BTD, LRG1, C5, VTN, HBD, ATRN, MST1, CFI, CD44, C2, CPB2, APOB, APOM, C1QC, LBP, SERPINC1, ACTBL2, F11, SERPINA1, JCHAIN, SHBG, SERPINA4, SAA2, FCN3, RBP4, C3, C4B, PF4
